Source: Rummagene, which extracts columns of genes from supplementary tables. Genes are given as human symbols even where the study used another organism, and not in the table's order.

Genes (7): FOXO3 FOXQ1 FOXC2 ZEB1 PROM1 SOX9 ZEB2
Column: pone.0199361.s009.docx-0-Target
Caption: binding to target epitope−containing peptides or recombinant full-length proteins and/or protein domains (S4 and **S5**)  Recombinant protein domain sequences for antibody selection and validation experiments.Plasmids encoding these truncated target proteins are available through the DNASU repository https://dnasu.org/DNASU.(DOCX)  Click here for additional data file

Paper: PMC6013203
